Paper: PMC7772804 (part 7 of 7)
Source: Rummagene, which extracts columns of genes from supplementary tables. Genes are given as human symbols even where the study used another organism, and not in the table's order.

Column: mmc3.xlsx-DEG_TAM2-GENE_name
Genes (188): AAMDC ABCB9 ACAP1 ACKR3 ACOT13 ADAMTSL5 ADGRG5 AFG2A AK4 ALDH18A1 AMBP AMOTL1 AP5B1 ARMC7 ARMCX2 ASNS ATRIP BBS9 BCL7A BLTP3A BRF2 BTD CALHM6 CARD11 CCDC152 CCL8 CCNE2 CD22 CD24 CD320 CEACAM16 CELSR3 CENPS CENPX CEP85 CEP89 CEP95 CERS4 CFAP20 CHCHD10 CHTF18 CLCN6 CNTD1 COL7A1 COQ8A CRIM1 CRYGN CST7 DACH1 DBNDD2 DDR2 DDX20 DHRS13 DHX37 DLG3 DSCC1 ENTREP3 EPB41L3 ERMAP FAM221A FASTKD3 FBXW10 FICD FLT1 FOXD1 GABRA2 GBP4 GLCCI1 GNG11 GPR68 GRK4 GSTP1 GZMA H1-1 H4C9 HAUS5 HAUS6 HELQ HHAT IFIT2 IFIT3 IP6K3 IQSEC2 IRGQ ISG15 JMJD7 KIF5C KLHL3 KLRK1 LDHB LENG1 LNX2 LPCAT4 LY6K LY6S LYPLAL1 LYRM2 MAPDA MBLAC1 MCEMP1 MET MMP12 MMP13 MMP27 MSS51 MYRF NDNF NECTIN1 NLRC4 NRG4 NT5E NTN4 ODAD1 P2RX7 PANK4 PCED1A PCYOX1L PDCD1LG2 PDE4B PDE7B PGGT1B PHLDA3 PINX1 PMP22 POMK PPIF PRDM11 PRKCG PRR36 RAPGEFL1 RBMX2 RCOR2 REXO5 RGP1 RGS12 RND1 RNF152 ROM1 SAC3D1 SCAF1 SERPINE2 SLC1A4 SLC24A3 SLC25A19 SLC2A6 SLC33A2 SLC7A2 SLC7A5 SLCO3A1 SNAPC5 SPATA1 SPATA7 SPC25 SPNS3 SQLE STIL STRADB SYNPO TARBP1 TBC1D32 TBC1D9B TBCC TCEANC TDRD3 TELO2 TESC TEX9 THBS3 THUMPD2 TIAM2 TMEM231 TNFRSF18 TNFSF13B TNNT3 TNS2 TOP2A TPMT TRIB3 TRIM36 TRIP13 TUSC2 TUT1 UBE2C UNC45B VDR WARS2 XAF1 ZGRF1

Column: mmc3.xlsx-DEG_TAM3-GENE_name
Genes (292): AAMDC AASDH ABCG2 ABHD11 ABHD14B ACOT13 ADNP AFG1L AIMP2 ALMS1 AMD1 ANKRD26 ANLN APBA1 APH1B APOOL ARSA ATXN7L2 B3GNT5 BOLA1 BTLA CACFD1 CARMIL1 CCAR2 CCDC171 CCDC73 CCNB2 CD109 CD2 CD74 CDC45 CDPF1 CDR2 CEBPB CEP70 CFAP45 CFB CHIC1 CLEC1A CMPK2 COL3A1 COMMD9 COMTD1 CPED1 CTPS2 D2HGDH DDX19A DDX28 DENND2A DENND3 DENND5B DGKA DHRS13 DTD2 ECI1 EID2B ELAC2 ENDOG ENG ENKUR ENPP1 EPAS1 ESPN EXOSC7 F7 FAM131A FAM234B FAM53A FBLIM1 FBXO21 FBXO4 FHL3 FIGNL1 FKBP1B FKRP FMC1 FMNL3 FNDC7 FRAT1 FRS2 FUOM GABBR2 GADD45A GADD45GIP1 GALM GALNT4 GATB GCC1 GCNT2 GDE1 GDPD1 GEMIN7 GFOD1 GINS4 GKAP1 GMNN GPATCH1 GPATCH11 H1-5 HAUS4 HAUS6 HEATR6 HERC6 HLCS HMGN5 HMMR HPN HUS1 IER5L IFIT1 IFIT2 IL18RAP IL27RA IL36R IL7R INHBA INPP5A INTS13 ISG15 JAML KCNE3 KCTD11 KCTD17 KCTD18 KCTD6 KCTD9 KIFAP3 KLRK1 KMO KPNA2 L2HGDH LIF LLGL2 LMNB1 LRP8 LRRCC1 LRSAM1 LSM1 LY6S MANEA MCEE MCOLN1 MDGA1 MEGF9 MICU3 MMGT1 MMP13 MOCS1 MOCS2 MOV10 MRPL46 MRPL49 MRPL58 MSANTD2 MSH6 MSL3 MYEF2 MYOM1 NLRC5 NME7 NMNAT3 NOL10 NOL12 NOP14 NR2F6 NR4A1 NRM OGG1 PAQR7 PCBP3 PCCB PDE12 PDE4D PDGFC PDHX PDIA5 PDSS1 PER1 PHETA2 PHF5A PIGF PIN4 PKD1L2 PLA1A PLOD2 PLTP PLXNA2 PML PMS1 POLG2 POLR3F POP4 PPOX PPP1R12B PPP3CC PRELID2 PRIMPOL PRKAR2B PRKD2 PRR15 PRR5L PSMD10 PTGR1 R3HCC1 RAB23 RBM41 RFC5 RFLNB RHOV RMDN1 RNF217 RNF41 ROPN1L RPL39L RRAS2 RSAD2 RWDD2A RWDD4 S100A1 SCARF1 SEC22C SELENOM SERPINB9 SH2D3C SH3BP5L SHTN1 SIAE SIGLEC1 SIRT5 SLC13A3 SLC25A44 SLC2A6 SLC2A8 SLC39A3 SLC7A11 SLC7A2 SLC9A9 SMAD6 SMPD4 SNX33 SPACA9 SPINK2 SPON1 SYNE1 TANC2 TBC1D10C TDRKH TENT5C TFB1M TGM2 THBS1 TIMM17B TJAP1 TM7SF2 TMED1 TMEM132A TMEM64 TMTC2 TNFRSF8 TNK2 TNS1 TNS2 TPMT TRIM23 TRIM32 TRIM37 TRMT10C TRMT61A TSPYL2 TSSK6 TUSC2 TYW1 UBOX5 UBTD2 UBXN2A UPP2 UPRT VARS2 VEGFA VPS37C WDR11 WFS1 WTIP ZBTB2 ZBTB40 ZC2HC1A ZC3H6 ZDHHC12 ZFP28 ZMAT3 ZMYND15 ZNHIT2

Column: mmc3.xlsx-DEG_Monocytes_1-GENE_name
Genes (218): ABLIM1 ADAMTS14 ADAT1 ADGRL1 ADORA2A ANGPTL3 ANLN APLF APLNR APOD ARMCX6 BCS1L BGN BIRC5 CALD1 CALHM6 CAMKMT CBR1 CCDC106 CCDC152 CCDC191 CCDC34 CCL5 CCL8 CCN1 CCND2 CCP110 CD177 CD2 CD22 CD24 CD27 CD274 CD4 CDCA5 CELA1 CENPE CENPP CEP41 CHEK1 CLEC4E CNTROB COX7A1 CUEDC1 CX3CR1 CXCL1 CXCL10 CXCL9 CXCR4 DNAJC12 DNASE1L3 DPEP3 DTX4 DUSP8 ECT2 ENAH ENPP4 EOMES ERH ESCO2 ETS1 EVA1B F7 FAM187B FANCA FBN1 FBXL22 FCRL1 FGF13 FHAD1 FKBPL FLRT3 FOLR2 FSCN1 GATA3 GBP2 GBP4 GBP5 GBP6 GBP7 GDF3 GIMAP4 GIMAP5 GIMAP6 GIMAP8 GMDS GPR150 GPR171 GPR183 GPRC5C GRIA3 GZMA GZMB H3C4 HCFC2 HMMR HSD11B1 HTR7 HTRA3 HYOU1 IFIT2 IFIT3 IFT57 IGHMBP2 IKZF2 IKZF3 IL27 IL2RB IL33R IL36R IP6K2 ISG15 ISG20 ITGA2 ITM2A JAML KIF15 KLRC1 KLRD1 KMO KPNA2 LAMC1 LAX1 LCK LIPG LLGL2 LTB LY6S MASTL MCAT MED12L MEDAG MKI67 MMP8 MYH10 NDC80 NDUFAF1 NHEJ1 NICN1 NKG7 NOL4L NPHP1 NT5DC2 NYNRIN OPTN ORAI2 P2RY14 P2RY2 PCOLCE PDGFC PER3 PF4 PGF PIGZ PIMREG PKMYT1 PLCD1 PLEKHG6 PMEPA1 PPBP PRF1 PRR15 PSRC1 PTGS1 PTPRCAP R3HCC1 RAD51B RAI14 RARRES2 RBM45 RCN3 REP15 REPIN1 RGS7BP RHOBTB2 RPGR RYR1 SCIMP SERPINB2 SERPINH1 SLC16A10 SLC19A2 SLC7A2 SLCO2B1 SOCS2 SPAG5 SPINT1 SPP1 SPRYD4 ST3GAL5 STMN1 STXBP1 SYNPO SZT2 TAMALIN TBX21 TEX9 THBD THY1 TIMD4 TMEM140 TMEM81 TNFRSF9 TNFSF15 TNFSF18 TNFSF8 TNIK TPX2 TRDMT1 TREML4 TRIM14 UPP1 VAMP5 ZBTB48 ZC3H6 ZFAND4 ZNF112 ZSWIM4

Column: mmc3.xlsx-DEG_Monocytes_2-GENE_name
Genes (336): AAMDC ABCB4 ABCD4 ABHD11 ABLIM1 ABTB2 ACAD11 ACTN1 ACTR6 ACVR1 ACYP2 ADCK2 ADRB1 AGO4 AIG1 AKIP1 ALG13 AP4E1 ARAP2 AREG ARFRP1 ARHGEF10 ASB6 ASPRV1 ATM ATP1B1 B3GALT6 BAIAP2 BCL11B BCL7A BDH1 BEND6 BOLA1 BTRC BUD13 C4B CAMK2G CAPN7 CARMIL1 CAV1 CCDC91 CCL5 CCR4 CD200R1 CD247 CD3E CD5L CD6 CD69 CDC25A CDPF1 CENPT CEP128 CFAP43 CHKB CHPF2 CIBAR1 CIITA CISH CKS1B CLCF1 CMA1 CMC2 CMSS1 CNNM1 COQ5 COX6B2 CPM CTLA4 CXCL10 CYB561D2 CYP39A1 DAB2 DBT DCAF1 DCUN1D4 DDX20 DHRS9 DHX34 DLG4 DNAJB13 DNAJC17 DNAJC27 DPEP2 DUSP4 EAF1 EHD3 EID2B EID3 ELOVL7 EOMES EPM2AIP1 FAAH FABP5 FADD FAHD2A FAM114A1 FAM120AOS FARS2 FBXL12 FBXL19 FBXO21 FBXW5 FECH FLT3 FMC1 FOXC1 FOXP3 GAB3 GADD45A GATA3 GBP2 GBP4 GBP5 GBP6 GBP7 GFPT2 GIMAP6 GMCL1 GNA15 GPATCH3 GPR137C GPR15 GPX8 GRK5 GTF2H2 GZMA HCAR2 HDDC2 HIC2 HSPA13 HSPBAP1 ICOS IFI44 IFIT1 IFIT2 IFIT3 IFT46 IKBIP IL18R1 IL21R IL2RB IL31RA IL33R IL36G IL36R INTS7 ISG15 ITGA2B IZUMO1R JMJD8 JOSD1 KDR KIF13A KIF20A KIF2C KIF5C KLF12 KLHL12 KLRC1 KLRD1 KREMEN1 LARGE1 LAX1 LCK LDB2 LETM2 LIG3 LILRA5 LIPT2 LMBRD2 LMTK1 LONRF1 LRCH4 LRRC1 LRRC28 LY6S LYPLA1 LYSMD2 MAD2L2 MAPDA MCM3AP MCM6 MCOLN2 MCPH1 MEMO1 MEX3D MFSD8 MGAT4A MGST3 MIEF2 MIOS MMP12 MNT MPHOSPH10 MPP7 MRPL2 MRRF MT-ND6 MTERF3 MTG2 NADK2 NAF1 NAT10 NAT9 NCMAP NCOR2 NCR1 NDUFAF1 NEDD4L NEIL2 NEK6 NELFCD NEURL4 NFKBIB NFKBIL1 NFYC NIPSNAP2 NKG7 NRDE2 NUDT7 NUP35 ODAD1 OTUD6B PABIR1 PACSIN1 PAQR3 PDE12 PEAR1 PF4 PGGT1B PHACTR4 PHGDH PHKA1 PICK1 PIGQ PIK3AP1 PLEKHM2 PLK4 PNPLA2 POU5F1 PPA1 PPARGC1B PPME1 PRF1 PRNP PSME3 PTGES PTPRCAP QTRT1 RAB19 RAB23 RAD54L RALGPS2 RAMP3 RASGEF1B RBFOX2 RBM12 RCCD1 REEP4 RFNG RILPL1 RNF214 RNF43 RO60 RPF1 RPL35 RPS6KB2 RTN4IP1 SAP130 SCD5 SCIMP SDC4 SGTA SH2D2A SH3PXD2A SIGLEC1 SLAIN1 SLAMF6 SLC17A5 SLC25A27 SLC25A29 SLC2A9 SLC35D4 SMCO3 SOCS1 SPATC1 SPIRE1 SSC4D ST3GAL5 ST7 STARD10 STK25 STXBP5 SYNJ2 SYTL2 TAF4B TBC1D16 TBX21 TEAD1 TFAP4 THY1 TICAM2 TIMP1 TIRAP TKFC TMEM140 TNF TNFRSF25 TNFSF10 TNFSF9 TOB1 TONSL TOP3A TOR3A TRAF3IP2 TRAF4 TRIP10 TRMO TSEN15 TSPAN7 TST TTC38 TTF2 TXK UBE2E2 UBXN2A URGCP UTP23 VKORC1 VLDLR XKR6 ZMAT1 ZNF568 ZSCAN12 ZSWIM1
